Paper: PMC10538958
Gene lists read by software from the paper's tables and supplementary files (Rummagene). Names were converted to human gene symbols, whatever the organism studied; row order is not kept.

Column: elife-89214-supp7.xlsx-d_Mitochondrial_proteins-d_Perturbed_mitochondrial_proteins_across_different_dietary_groups
Caption: (34,629 pairs) involved positive co-regulations between the associated proteins (Figure 3—figure supplement 3 and **Supplementary file 7a-b**)  Perturbation of protein association co-regulation in different dietary groups
Genes (41): SLC25A3, UQCRC2, PCCB, RMDN3, HTRA2, CLPX, NFS1, RARS2, COA4, HADHA, UQCRC1, SCP2, MRPL19, GFER, PHB1, ARL2BP, METAP1D, OXA1L, ACADM, AFG3L2, HSPA9, GSTK1, COA7, MRPL39, FAM162A, MLYCD, MTRF1, NDUFS4, PCK2, MRPL40, SCO1, COX7A1, TST, MGME1, SLC25A5, MRPL38, PRKCA, UQCRQ, ELAC2, UQCC3, BCAT2

Column: elife-89214-supp6.xlsx-NetworkAnalysis-Table_S6_Node_properties_of_time-resolved_IF_protein_network
Caption: IF-responsive proteins and explored their functional crosstalk (Figure 3, Figure 3—figure supplement 1 and **Supplementary file 6**)  Node properties of time-resolved IF protein network
Genes (439): RPL37, AAMDC, LDHD, OPTN, EIF5B, AGL, PSMD11, CAPRIN1, POPDC2, PSME3IP1, PAM16, TIMM50, PLCG1, TSNAX, PGM1, DPP3, CLIP1, COPS3, LNPEP, XPNPEP3, DNM1L, ACADVL, GYS1, APOE, ABAT, PPIP5K2, WAC, MAP3K2, LDHA, SMYD2, TPT1, MYLK3, ACOT2, APOC2, VPS13A, LGALS1, BICD2, PTER, TMCC3, DGLUCY, C8A, MTHFD1, MMUT, PNKD, WASHC3, PPFIA1, HNRNPF, ZPR1, RPP14, METAP2, BAG2, DHRS1, PLEC, ADSL, TBC1D5, PDHA2, CRIP2, DYM, IGSF1, WDR37, DCUN1D2, UFL1, NID2, RBPMS, HSD17B11, MPI, ALDH1L2, ACOT11, CBR1, SRRM1, XPNPEP1, HOOK3, LAMA4, RBM26, ALDOB, PDLIM1, EPHB4, EIF3E, VARS1, IVD, ANXA6, PSMA2, ALG2, ALAS1, CSNK2A1, LIMCH1, CAMK1, DNAJB5, RIC8A, QDPR, USP47, NPC2, CPT2, SMIM20, LRRC39, PRKAG1, VPS26B, HPDL, LSM2, ADPRM, RPS19, HOOK1, PSME1, C8B, HECTD1, THAP4, C8G, JPT1, ACO1, CPN1, SUPT5H, PSMB1, APOC3, PFKFB2, GPS2, HSPE1, TRIM28, PRKAB2, CISD3, PDK4, FECH, RPL3, HSPG2, APOC4, ARL3, HMGCS2, NME3, C1QTNF9, AHCY, DARS1, COX7B, IPO4, EEA1, CMYA5, LDB3, SH3GLB2, COPS2, MAPK9, CAMK2D, SNX1, SRA1, VPS36, HDLBP, SQSTM1, SCHIP1, OPLAH, TST, PFKL, PSMA3, NID1, PRSS1, NUDT12, CUL2, MTOR, AKR1B10, HIBADH, RABL6, ARHGAP10, TGFBR3, UBR2, TARS3, CDC37L1, SLC25A5, EGFR, HK2, ECH1, OPA1, SERPINA6, TTR, MVP, ACYP2, FNTA, YWHAZ, TNNT2, PYGM, SPTAN1, F9, APOOL, ARHGEF11, APOA4, TWF2, ORM2, SMU1, KLHL41, DSTN, CFAP20, INPP4B, MAD1L1, BNIP3, PRUNE1, SRP72, SNF8, GOLGB1, MBL2, GSTZ1, DBI, ISYNA1, MYZAP, FBXO6, POLR2A, RCC1, NUP35, VPS35, OBSCN, ACOT1, MCCC2, BTD, HK1, SRI, MGAM, MAP4, RAP1GDS1, ASB2, CEACAM1, NUDT13, ENO2, CDC23, PLTP, KGD4, VPS26A, LAMA2, SERPINF1, EHHADH, SCP2, IDE, NUDT16, UBXN6, CHMP4C, INPPL1, MMAA, SH3BGRL, MVD, OGT, CRK, SNRNP40, CDC42, ARPC5L, ROMO1, ALAD, ART1, LRBA, GFM2, TRAPPC12, TNRC6B, PDF, TCAP, PXN, BCKDHA, PON2, PSME2, AKR1B1, ATP2C1, DYNC1LI2, DPYSL4, PTGDS, PIP4K2C, MCCC1, PAPLN, NAT10, MANF, MAPK10, EEF1A2, MYO18B, MSRA, PRKCD, GSTA3, RPL39, MAVS, HEBP1, MPST, AK4, PFKFB1, OLA1, HSD17B4, BCAS2, VPS29, SERPINB9, APOA1, NPEPPS, CDC42BPB, ALKBH7, TANGO6, PLIN2, GNB2, COQ6, OGDHL, PYGB, PCCA, UBE2Z, TMEM126B, BABAM2, GOLIM4, ALDH4A1, PPP2R2A, ABHD5, MRPL55, TPP2, STK39, FAHD2A, TBCE, DHRS4, MFN1, UBA6, CRAT, CALCOCO1, PCCB, PDLIM5, GC, DPP9, MAOB, APOC1, MRPL46, ERAP1, MYO5B, ACOT7, NES, XPO1, P4HA2, PLIN5, PKM, ACADS, PFKM, CCDC88C, FNBP1L, PSMD13, UPP1, SPART, RPL27A, TESC, TBC1D17, AIMP2, SPTBN1, PSMB5, CIRBP, ACAD8, MTA2, GPT, GNS, TJP1, MRPS18A, ACSL1, DBT, NAXD, GSTA4, GLUD1, RPL21, DIABLO, CPN2, NEDD4, PDE4D, FIS1, IMMT, PSMB4, ECHDC2, TCOF1, MECR, C4BPA, VDAC1, MASP2, APPL2, ATP6V0D1, KPNB1, GRB14, CORO7, AHSG, DGUOK, GNB1, B2M, KPNA2, AIFM1, DUT, GALK2, SRSF1, ALDH7A1, NDUFA6, BCAT2, FTO, RPS27L, PCK2, PACSIN3, PARP3, FLI1, AKR1E2, BCLAF1, CWC22, GRHPR, COQ8A, TARS1, RBP4, AUH, ALDH9A1, LRRFIP2, ERC1, ZC3H18, PYCARD, KLHDC10, ABCC8, TOP3B, PSMA7, CST3, GIPC1, PLPP1, CAMK2G, C1QB, EIF4A2, GTF2B, SRSF9, GOT1, CACNA2D1, ACOX1, GALM, DYNC1LI1, EPRS1, CASQ2, STOML2, EFTUD2, GPS1, MIEF1, AKT1, AIMP1, HTRA2, TRIM72, PRRC2C, DCAF8, ACTR3B, NAMPT, IL1RAP, RIOK3, APCS, ART3, ISOC1, ACTR1B, RARS2, HSDL2, PGAM5, CUL5, S100A13, MYO1C, COA7
